Source: Rummagene, which extracts columns of genes from supplementary tables. Genes are given as human symbols even where the study used another organism, and not in the table's order.

Genes (20): ABCC1 ACADS LACTB ETFDH ACADL CPS1 ACADM THEM4 CRAT SUCLG2 SNAI2 CPT2 MCCC1 SCAPER GCDH SLC16A9 ALX3 PEX5L SLC7A6 IVD
Column: 41467_2025_57032_MOESM3_ESM.xlsx-SData5-Unnamed_5; 41467_2025_57032_MOESM3_ESM.xlsx-SData7-Unnamed_9

Genes (5): SLC16A9 ETFDH IVD ABCC1 ACADL
Column: 41467_2025_57032_MOESM3_ESM.xlsx-SData8-Unnamed_2

Paper: PMC11850607
